Source: Rummagene, which extracts columns of genes from supplementary tables. Genes are given as human symbols even where the study used another organism, and not in the table's order.

Genes (21): MX1, CMKLR1, MMP13, ADGRE3, CYP11A1, CLCA4, CCL20, GZMA, ABCB1, IFIT1, CD3E, TFAP4, ABHD12, IRF3, VTN, SPI1, CTSW, ASGR1, LCK, STAT1, C7
Column: 12864_2019_5931_MOESM1_ESM.xlsx-Table_S3-Unnamed_13
Caption: in this species. Illumina sequencing of the R. omeimontis oviducts generated a total of **1**  Table S1-S9. Table S1: The statistics and quality of reads for the six samples of the Rhacophorus omeimontis transcriptome. Table S2: The upregulated differentially expressed genes in the oviduct of Rhacophorus omeimontis. Table S3: The downregulated differentially expressed genes in the oviduct of Rhacophorus omeimontis. Table S4: The primers used for quantitative RT-PCR analysis in this study. Table S5: GO enrichment of the upregualted DEGs. Table S6: GO enrichment of the downregualted DEGs. Table S7: KEGG enrichment of the upregualted DEGs. Table S8: KEGG enrichment of the downregualted DEGs. Table S9: The annotation information of all unigenes. (XLSX, 14,044 kb) (XLSX 14036 kb)

Paper: PMC6615284
